Paper: PMC7493622
Source: Rummagene, which extracts columns of genes from supplementary tables. Genes are given as human symbols even where the study used another organism, and not in the table's order.

Column: fimmu-11-02022.nxml--Inhibitory_receptors_and_their_ligands
Caption: of receptors expressed on NK cells manifesting multiple functions either activating or inhibitory (9–11) (**Table 1**)  NK cell receptors and their ligandsCD48NTB-ACS1AICLTLRLPVR, Netcin-2PVR
Genes (9): LILRB1 KIR3DL2 KIR2DL4 KIR2DL1 KIR2DL3 KIR2DL2 KLRC1 KIR3DL3 KIR3DL1

Column: fimmu-11-02022.nxml--Coreceptors_and_their_ligands
Caption: of receptors expressed on NK cells manifesting multiple functions either activating or inhibitory (9–11) (**Table 1**)  NK cell receptors and their ligandsCD48NTB-ACS1AICLTLRLPVR, Netcin-2PVR
Genes (9): KLRK1 NCR3 KIR2DS3 KIR2DS1 KIR2DS5 KIR2DS2 KIR3DS1 KIR2DS4 KLRC2
